Paper: PMC11530820
Gene lists read by software from the paper's tables and supplementary files (Rummagene). Names were converted to human gene symbols, whatever the organism studied; row order is not kept.

Column: mmc1.pdf-0-CT_yes
Genes (6): ZNF689 UBOX5 SSX2IP IFT43 FSHR MED19

Column: mmc1.pdf-0-AGEs_yes
Genes (12): ANTXR1 ZNF765 DUS4L ANTXR2 CDH13 SENP7 PDK3 RIN3 APOC2 STARD5 PDK1 USP6NL

Column: mmc1.pdf-0-HP_yes
Genes (16): ZFP82 C4orf33 ZNF526 EPN3 PSIP1 HDGFL3 RASGRP2 HDGFL2 GARRE1 E2F6 TOR2A HAUS7 ARL14EP CYP4F2 MTMR4 HDGF

Column: mmc1.pdf-0-AGEs_yes_1
Genes (16): BOK FURIN CDH13 DMTN METTL18 AP4S1 APOC2 TAF8 HNRNPA1L2 ITIH2 CCDC32 TTC9 KLHL5 PLK2 DRC4 SENP7

Column: mmc1.pdf-1-gene
Genes (40): LRIF1 CDH13 HILPDA CRTC1 NHSL3 AMPD3 BRD7 PAXX FAM120C SLC35H1 RPS10 C3 BMS1 DDX18 IFFO1 MBP CT45A10 SP3 LPAR2 SRSF3 SENP7 NFIX TOP1 APOC2 HMGCR CLU DRC4 SQLE MYBBP1A FDFT1 NFIL3 BRIX1 SURF1 CCDC106 USP6NL C4A ALB BOK RBL2 DUS4L

Column: mmc1.pdf-2-LYAR
Genes (39): NDUFB4 RBMX2 EBNA1BP2 GLRX2 DSC2 FRG1 PAK1IP1 RPF2 EIF5A2 RMND5B TAB2 RPL14 UCHL3 REELD1 IFRD1 FKBP7 ACTR6 UBE2G2 ZNF830 SNX5 EFHC1 H3-3B NPAS2 RPL5 SDC1 MIS12 CCNL1 RPL35 H1-2 TBC1D7 IGSF8 ZNF100 NDUFB6 RIOK1 ENTPD2 NOPCHAP1 SLC38A2 RPL36A RP9
